Paper: PMC8150740
Source: Rummagene, which extracts columns of genes from supplementary tables. Genes are given as human symbols even where the study used another organism, and not in the table's order.

Column: antioxidants-10-00738.nxml--Gene
Caption: Real-Time PCR System (Applied Biosystems, Thermo Fisher Scientific, Waltham, MA USA), using custom primers (**Table 1**)  Primer sequences and amplicon size used for gene expression analysis by real-time PCR18SBAXBCL2TP53MDM2SOD1CATGPX1GSR
Genes (8): GPX1 TP53 BAX MDM2 BCL2 CAT GSR SOD1
